Paper: PMC11637431 (part 2 of 3)
Gene lists read by software from the paper's tables and supplementary files (Rummagene). Names were converted to human gene symbols, whatever the organism studied; row order is not kept.

Column: pbio.3002942.s013.xlsx-Fig_S2C-Unnamed_0
Genes (1596): TPT1, SGK1, OGDH, ITSN1, SCAMP5, UQCR11, UQCRQ, ATRX, HNRNPA2B1, CSDE1, FNDC3A, HMGCS2, IRF1, SPAG9, SPINT1, HNRNPUL1, EEF2, RNF167, LUC7L, GADD45A, VPS28, COXFA4, ROMO1, SSX2IP, RPL36AL, SCARB2, NHSL1, SAP18, CERK, PPDPF, GPA33, ATP5F1D, LGALS4, TRIR, ZNHIT1, DNM2, TNFRSF14, FOXP1, RPL29, SEPHS2, TMT1A, ALKBH7, ADIPOR2, S100A11, FAM3B, GRB2, STAP2, TMBIM1, C6orf132, TPM4, BECN1, CCDC174, ZC3H15, HSD11B2, NGEF, SARAF, COX8A, MZT2B, GCLM, DAD1, ATOX1, DPP4, TNFRSF12A, SLC4A7, RPS3, TM9SF2, TRIM15, HEBP1, CLRN3, GUCD1, KMT2E, MKNK2, TCP11L1, ERBB2, CNIH4, S100A6, CD46, SUGT1, PLIN3, MTIF3, ANKRD49, CD63, CTSD, RPS6, SLC23A1, RRBP1, DNAJB2, ANXA4, SCIN, SMPD3, UBN1, DCAF11, GLMP, PHYH, SKP1, MVP, ANKLE2, FOXN3, TMF1, CHD2, FAHD1, AFG3L2, FAM32A, ATP5F1A, SELENOP, CUTA, POLR2I, FAM234A, YWHAZ, ATP5PO, TPP1, SPINT2, TMEM37, RAB5C, NDUFB1, KIF16B, TMEM205, DBNL, H2AJ, CST3, RBM6, RBM47, NDUFA11, ERGIC3, BDH2, MMP28, DST, RPS15A, UBR4, CAST, ROCK1, UBALD2, S100A14, SLC35A3, PSMA4, RBPJ, ITPR2, GPI, CALM1, HAGH, RHOT2, PYGB, RPL24, GIP, SAP30L, RPL7A, PAPOLA, NHERF1, RAB7A, DMBT1, POF1B, CASP8AP2, ARPC1A, TMSB10, SDHA, MICOS10, CMAS, CRYL1, CLDN15, RPN2, PTTG1IP, EIF4G2, BAIAP2L2, ADA, MGLL, FTH1, SHISA5, PTGES3, PITX1, PSME2, CKMT1A, SUB1, DNAJC7, RPLP0, CAPZA2, PSMB7, CALM3, SON, VPS13C, PLS1, TMPRSS15, ALDH1A1, ANXA2, NOP10, LAMP1, CLCA1, CTNNA1, MMP24OS, VMP1, MYH14, SURF1, GALC, MDK, RPS12, ENO1, ETFA, LMNA, STK39, MYL6, ABCB1, LY75, PDLIM1, PLXNA2, CDC42SE2, UGT2A3, UQCRB, EIF2A, RSRC2, ENSA, MRPL33, HADHA, ADH4, SSR4, COX4I1, RESF1, VDR, FIBP, CSNK1A1, TCF25, RPS18, CD74, CLK1, LIMA1, PBLD, SRRM1, MIER3, P4HB, SMIM31, C11orf86, CTSH, RPL4, SLC39A7, COMTD1, YPEL3, CAT, LAMB3, EIF3A, NR0B2, A1CF, TFPI, PKM, RPL30, APOC3, EIF1, DDX3X, CYB5A, VNN1, RAB11B, CISD1, OXA1L, ANAPC11, ITPK1, MPP1, EML4, UQCR10, PHB2, PFDN5, S100A16, KDELR2, IST1, PGK1, ACTB, POR, UBA1, RGS2, NCSTN, PDXK, SAT2, AQP10, NOP53, WDR1, SLC46A1, DIAPH1, EEIG1, GPAT3, NDUFA3, RPS6KA1, ATP8B2, RPS16, SLC35B1, MGST2, LRP1, PGD, MFN2, PHB1, RNF10, PIGR, PSMB1, DECR1, LPIN2, SERINC1, NDUFC1, CCL25, NET1, REG1A, BRK1, PMP22, RPS3A, RPS28, METRNL, UFC1, GPX4, JPT1, CHMP1A, MGAM, TMEM253, NUDT16, RPS9, GSDMB, PSMB9, MRPS33, SDF4, MRPL52, MGST1, JMJD1C, SEC24D, CIB2, BAX, EIF5, FKBP5, TMEM54, KHK, CTDSP1, PPIG, SLC17A4, FAT1, LAMTOR5, SUN2, PEPD, NRIP1, SRC, ACTR1B, TMEM176A, RBMX, LTA4H, RALA, APC, PDK2, ETFDH, DVL1, SRSF7, KDM2A, COX5A, CEACAM1, WASF2, DIS3L2, PSENEN, ACSF2, SLC13A2, GAPDH, DNM1L, PHGR1, SLC67A1, EHHADH, ABCC6, ARHGAP5, TMEM120A, PRKAG2, GUK1, YWHAB, MIER1, PMPCA, AQP3, DDX5, PSMD4, BLOC1S1, TKFC, DDC, RSRP1, MCL1, DDX1, RPS27L, MTCH2, NRBP1, TPM1, DEK, LPGAT1, MUC3A, AP2A2, MYH9, TMC5, TXNIP, GRAMD1B, FUT3, SUSD6, EPB41L4B, SLC31A1, PRKCSH, MEP1B, DUS1L, OPTN, ASCC2, SH3BGRL3, FTL, KGD4, MOGAT2, PSMA2, MZT2A, NMI, MAP2K2, TMEM176B, HINT1, KLF5, ZER1, PLXNB1, CBX3, PRDX5, RASSF4, ESRRA, HLA-C, ZMYND8, NUDT22, HDGF, TJP1, ATP5MK, PPP1R11, SLC28A2, ATP5F1E, GNAS, TSPAN3, GPX1, GSTP1, KRT8, NHSL3, CSTB, COQ4, UBXN4, ACADVL, RPL37, PI4K2B, RPS27, SEM1, DHRS7, MUC13, HPS1, CCSER2, RPS5, NPNT, RWDD1, WWC1, FAM3D, S100A10, SPINK1, MICALL2, CNOT6L, CHCHD10, CALM2, ALDH6A1, GLRX, PSMD1, CHKA, ST14, SERPINB1, SELENOS, SLC39A5, EIF3M, EZR, LIPA, SHMT1, SLC44A4, ALPI, LARP7, NFE2L1, ORMDL3, NUMA1, CBR1, SH3D19, EDF1, SULT1B1, SLC38A10, USF2, KIAA0319L, CEBPD, MTDH, AKAP13, TPD52, CASP7, STK17B, YBX1, POLR2E, RAB2A, SMIM24, SQSTM1, CSNK2B, TNRC6A, SCARB1, RSPRY1, PPP1R12A, SI, GBP3, H3-3B, ACBD4, SDHB, EPS8L2, AKR1C3, SLC4A4, WAC, MARCHF6, ILF3, TOMM7, AUP1, BTNL8, CFLAR, TMSB4X, SNX1, APOBEC1, ELF3, RPS17, SECTM1, ATP1B1, STAT6, TAPBP, CTNND1, IFI27, APH1A, UGT2B7, BLVRB, LDHA, GATA4, CYP3A5, CEMIP2, EEF1A1, ASS1, CDKN1A, COX6A1, NFE2L2, APLP2, RACK1, TMEM259, NUCB1, GRN, SEPTIN7, GNA11, GBA3, C1orf115, ACSL5, TUBA1C, SLC15A1, AIG1, ABLIM1, CD2AP, MIEN1, NCOR1, CHP2, RPL28, PCK1, GPR35, LAPTM4B, C19orf33, ATP5MC1, JDP2, RPLP1, HDHD5, SPG7, RPL8, SYNRG, MXD1, MTCH1, PTPRA, TMEM45B, SGMS2, SELENOW, SLC41A2, ANXA13, COPB2, NEMF, SEC61A1, TMEM256, TAOK3, UBE2G2, SOD1, MACROH2A1, USH1C, ARPC5, NCKAP1, DNAJC8, UBE2D3, NQO1, PRRG2, NDUFS2, BRI3, IDH3G, CTSE, SLC37A4, RER1, CHMP2A, RPL23, CAP1, PLAAT4, RTCB, CYP2J2, ANKRD12, CLTA, ADAR, MEP1A, FAM120A, NDUFB3, MYL12B, EFHD2, SAR1B, RPS20, ACY3, FAU, PHKB, IL17RC, TMEM220, SOD2, SLC25A5, GSR, LUC7L3, MCRIP2, SUCLG2, MISP, HNRNPH3, SLC27A4, HDLBP, LTAP1, COMMD6, FBP1, SLC39A4, PAFAH1B1, NR2F6, LMAN2, PPIA, MLN, PFN1, COX7B, CNBP, NMT1, RPS19, PKP3, GUCA2B, ARPC2, AP2B1, ROCK2, HLA-DPA1, XPNPEP1, MIA2, TTC3, PDK4, STRN, SRSF11, KHSRP, PYCARD, DHRS11, LAMA3, RABAC1, CMPK1, PGRMC1, NSMF, EFNA1, ECI1, LGALS3, RETSAT, ERICH4, LSM4, SNAP23, MAPK3, POMP, PCSK5, ZFP36L2, GGNBP2, TRA2A, LAP3, CYP2S1, VILL, AKR1A1, CAPZB, KRT18, ZBTB7B, DCTN1, ACAT1, COA8, BCL2L15, AKAP9, CYP4F12, UGP2, ANP32B, TMCO1, ACO2, LRRFIP1, SUSD2, NDUFB6, ABRACL, PPP2R1A, C3orf85, ACOT11, CIAO1, HIGD2A, SORL1, CFDP1, HLA-DMB, GSTO1, GUCA2A, UQCRH, MUC17, STAG2, MYO7B, SEC62, COPA, BPTF, RAC1, ZFP36L1, QPRT, CALR, SEMA4G, RBP2, RPL12, EFCAB14, SUCLG1, SRSF5, ERGIC1, ACTN4, SULT1A1, CCNI, SERPINA1, HPGD, SLC25A1, RNF7, USP33, RPL10, TM4SF20, RPL10A, CCND3, SF3B5, MIDN, MRPS5, CLIC1, ERBIN, SMC6, TMA7, FBXW5, CAMK2N1, PDHA1, RBX1, LMAN1, EPB41L3, ANPEP, CRBN, RPS4X, TBCA, CAMTA1, MALRD1, TRAM1, KIF13B, LSR, EIF4EBP1, ATP6V1B2, SLC46A3, GSK3A, HP1BP3, TPI1, HSD17B4, BRD4, BTNL3, DYNLL1, GSDMD, TMEM258, TPCN1, YWHAE, CASP10, SLC30A5, RNASE1, TMT1B, OCIAD2, CBLC, OTOP3, TES, RPL11, EHBP1L1, TBC1D5, DYNC1LI2, MAN2A1, BTD, ANO9, ACAA2, SPTBN1, KRT19, TM4SF4, RPS13, SELENOK, CGN, THRAP3, UBA52, EIF4E2, TPM3, CRYBG1, ALDH9A1, SST, NDUFB8, PPIB, CD36, RPS21, GSTA1, ATP5PB, ABHD2, ATP1B3, NPM1, FIS1, APPL2, DBI, PSME1, RPL38, RPL27, SUCO, JAK1, ATF4, FUBP1, CTSZ, PURA, SLC39A14, GNB1, TMEM50A, GDA, NDUFA10, PSMD11, AURKAIP1, XDH, SHC1, NRDE2, PEBP1, PFKL, ARHGAP32, VDAC1, RNF181, TMEM59, SLC2A2, FKBP1A, MDH1, PRSS3, TSLIG1, CD68, URM1, SMARCA2, HLA-DRB1, ENPP7, UGT2B17, HADHB, CDHR5, RPS25, TXN, NDUFA6, SLC3A2, SLC25A15, RPL39, ITGA6, CALML4, GAK, KLF6, PUM1, ATP2B1, CD82, VPS37A, TFF3, FUCA1, ATP5MF, TSPO, MAP7, RPL7, MCUR1, ACOX1, ATP6V0B, PUM2, COX6B1, PNPLA2, PRR15L, CLDN7, PRELID3B, DGKZ, RAB8A, ME2, TARDBP, EAPP, CD55, HECTD3, CASP4, FAM3C, DAZAP2, NUB1, SMDT1, KTN1, OAZ1, CHP1, HYI, REEP3, PLEKHM1, MARVELD2, CDC42, DSC2, CYP2B6, TMPRSS2, NDUFB9, HLA-B, ARPC1B, CEACAM6, ACTR1A, COXFA4L3, RARS1, KLC4, DAP, ABHD14B, NDUFC2, ERAP2, B2M, MYO1A, FCGBP, PACSIN2, NFKBIA, HSPD1, PGRMC2, ATG13, ITPRID2, TRIM25, MYL12A, BTF3, ENPEP, SCAF11, CRAT, AGPAT2, SP100, NDUFB7, PLOD2, MGAT4B, SERPINB6, NDUFS3, EPCAM, PRELID1, TMUB1, FCGRT, SLC9A1, PPP6R3, BRSK1, SEC31A, HERC4, NAPRT, LGALS3BP, GANAB, RSPH3, FABP1, ATP5PF, FAM76B, MYO1C, RPS11, GALM, CREB3L3, EWSR1, MRFAP1, VTI1B, GCC2, SMPDL3A, CHMP3, HMGB1, FAM13A, EIF6, RPL27A, SLC5A12, LRP10, IL32, CYBRD1, SLC6A19, VHL, CTSB, ANO10, KDELR1, ZBTB7A, RPL18, POLR2L, ANKRD9, CPT1A, RPL21, NDUFB4, SDCBP2, LRRFIP2, TMEM25, UBE2Z, ARRB2, RPS7, COL17A1, ATP8B1, SF3B2, DDB1, PTPRF, UQCRC2, RPL41, CIDEC, DOK4, SCAND1, HMGA1, ARL6IP1, TMED4, SMAP1, H4C3, SAT1, PPA1, OTUB1, SRRM2, RPL6, GSN, CTSA, CYP2C9, RPL14, TIMP2, CTNNB1, CISD3, DDR1, PRSS8, C17orf78, FBXO7, ATXN2L, PCK2, NDUFS6, DYNLT1, ARFGEF1, DPEP1, HACL1, CIB1, SLC25A23, ERP29, GCHFR, ANK3, GOT2, RHOA, ADI1, MBOAT7, ARHGDIA, ATP5MC3, NDUFA12, RPL19, MBNL1, CA2, TCF7L2, APOA1, PGM1, SF3B1, CERS2, KARS1, IL2RG, SCAPER, LAMP2, NDUFB2, CPS1, UBC, JCHAIN, GOLGA4, ETS2, PLPP2, KAT6B, GATM, JUP, ABHD12, AKR7A3, ST13, NDUFB11, DYNC1I2, AOC1, FOLH1, USP7, PSMB8, CNN3, RAB13, UBE2K, CYP3A4, HTATIP2, GPBP1L1, PDCD4, MED13L, APP, RHOBTB2, HSD17B2, MT1E, CDH1, SLC5A9, KRT20, ABCD3, SPOP, CUX1, S100G, AGR3, PDXDC1, NDUFA1, DYNLRB1, VAMP8, ALDH3A2, NDUFV1, CD164, TXN2, TFG, COX17, NDUFS4, SSR2, TSPAN8, ECHS1, ACSS2, SEMA3B, POLR2J, ABCF1, LITAF, DNASE1, NIPSNAP2, HNF4G, RAB3IP, PPP1R16A, SRI, HMGXB4, ATP6AP1, CIRBP, TMEM139, SLC19A1, SLC1A1, AAK1, BAG1, H1-2, GBA2, EMB, NCOA4, EPN1, PIGS, ANKRD11, SRP14, SLC5A1, JUND, PHF3, VRK3, SH3GL1, ZBED11, CAPNS1, BTG1, LTBR, SNRPD2, BSDC1, DGAT1, OAF, POLDIP2, ARPC4, CAPN1, RBM25, TNFRSF1A, RNF5, SLC35D2, CIRSR, PABPC4, RPL15, LPCAT3, HLA-E, CDK10, PBXIP1, RPL23A, HLA-DRB5, HYCC2, LGALS2, SLC25A3, MDH2, UQCRC1, GLG1, PTMA, SLMAP, ARHGEF7, HNRNPR, TP53I3, PDCD6IP, DCTN2, DDX17, EIF3K, ATP5IF1, CANX, IQGAP2, OST4, ISG20, TM6SF2, SGTA, GGT1, CDC16, NPC1L1, PHPT1, TAX1BP1, CYP27A1, SURF4, NDUFS5, ISG15, SELENBP1, ETFB, MYO15B, AMN, PPP2R5D, AKR1B10, APRT, JOSD1, MUC2, AGPAT3, ABCC2, RPL35A, RAD50, ALDOB, SEC11A, TNRC6B, AP2S1, CNTROB, COX5B, CDHR2, SEPTIN9, RPS14, HNRNPDL, GSTK1, HSD17B11, TST, ITGB1, SYF2, EHD1, TFE3, AK2, TRAK1, SMARCA4, JTB, HHLA2, ACTG1, PFDN1, UBXN6, TSTD1, ACTR2, VDAC2, TJP3, ZRANB2, RFC1, RPS27A, TMEM82, ADIRF, APOA4, CYSTM1, TRAPPC1, MS4A10, DNPH1, RIOK3, RPL35, RTN4, ZBTB16, MME, BSG, AZIN1, TGOLN2, DNAJC1, CELF1, NBL1, PCM1, ITM2B, PRR13, RPL5, PTBP1, COX7C, CYP4F2, ANKRD40CL, METAP2, CLTB, RPL18A, AHNAK, GOLIM4, TXNRD1, PLCB3, HLA-DMA, NDUFS7, ADH1C, ATP5MG, CDH17, SRP54, PRXL2A, PTP4A2, CENPV, TRIM8, PTP4A1, FGD4, NDUFA5, XPC, RPS26, TMEM238, SH3YL1, RPS29, ATP5MC2, APOB, RPS24, PSMD8, UPF2, REG4, ADAM10, TFF1, GDI2, KIAA2013, RPS8, PDLIM5, CHCHD2, ARF1, TMEM219, RPL9, SEC61G, DNAJB14, CYC1, JUN, ATP5F1C, S100A8, EIF3J, UBB, NKTR, MS4A8, CD99, NBR1, SEC61B, RPL34, SDC1, EEF1B2, GALE, RPS15, HPCAL1, EPS8L3, BAG6, PBX1, NPC2, BKGD, GPD1, CLTC, MT2A, PANK3, NDUFA2, XPNPEP2, HDAC6, RPS2, SLC26A3, UBL5, PSMA7, PRAP1, EPHX1, PDIA3, VPS35, RALB, ZNF91, PAQR7, HSBP1, STK24, REEP6, RPL3, MYO1D, MGAT4A, SERBP1, SULT2A1, FLNB, RPL26, HNRNPK, ZFAND2B, UXT, SPATS2L, SERINC2, ZNF106, RPL13A, STAT2, SETD2, SSU72, AADAC, EPHX2, PRDX2, GGT6, RTF2, PSAP, PA2G4, CCDC25, SIRT7, PPP1R14D, ATP5MJ, GLS, PCBP2, PLAC8, GOLGB1, FABP2, CLDN3, CDX1, LMO7, AP2M1, PCBP1, SERF2, P2RX4, TOR1AIP2, SPCS1, SEC13, HSP90B1, PLEKHJ1, C8G, RPS23, ECHDC2, SFN, VASP, PPP2CB, MAOA, WDR82, SLC25A37, MTTP, SNX6, PNISR, HNF4A, TAGLN2, TDP2, PBDC1, HLA-F, HEPH, CHPT1, ANXA11, CTDNEP1, PABPC1, HSPA8, POLR1D, EIF4A2, ITGB4, ACADM, HAX1, NDUFS8, OSBPL2, TNFSF10, PLEC, SZRD1, LAMB2, ATM, ADD1, CAPN5, TPR, ECH1, ATP1A1, AHCYL1, RNF19A, RPS10, OS9, SPSB1, ZNF706, HSP90AA1, PLIN2, LAMTOR4, ATP5PD, SNRPB2, CFTR, COPS9, SEPTIN2, GNG12, TAX1BP3, SLC40A1, C9orf78, STXBP3, HSPB1, RPL32, BAK1, TTC7A, PICALM, ATP6V0E1, FAM177A1, CCDC47, PRDX6, LACTB2, ZFP36, SLC7A7, NEU4, MAP3K11, SNW1, TUBA1B, PRR15, UACA, SF3B6, ACE, CNDP2, TUBB4B, SCOC, GSTM4, FMO5, HLA-A, CLPTM1, TMBIM6, LASP1, NUCLEOLIN, NACA, NDUFB10, NABP1, TNIK, EEF1D, ARPC3, CIDEB, TNIP1, SLC2A5, GOLM2, EIF3G, RPLP2, SHOC2, LCT, EDN3, CCNG1, NR1I2, CHMP2B, SDHD, CAMK2D, STAU1, RPL31, ANAPC5, ZC3H18, MYO6, RPL13, TSC22D3, PTK2, CCNL1, TLE5, MPST, ARGLU1, ESPN, MARCHF8, SLIRP, CLDN4, PPP1CC, AKAP19, PLAAT2, NDRG1, RNF213, COX6C, KDM8, RAB17, SSBP3, MGST3, ATP5F1B, TALDO1, CD151, SLC25A6, CYP2C18, ARID1B, PRDX1, RABL6, FYRD1, TM4SF5, SLC36A1, PDPK1, TREH, CFL1, TMC4, SLC50A1, VIL1, IDH1, EPS8, RNPEPL1, MAP3K13, ACE2, MYDGF, SCP2, PPP1CB, COX7A2, OCIAD1, TXNDC17, PLEKHB2, GALNT1, RBM39, DYNC1H1, ACAA1, RPL37A, PON2, ATP6V0D1, TKT, GNB2, NFIB, LRRC75A, SMIM22, HDHD3, RAB1A, PSMB3, UGT1A10, C8orf82, DSG2, GALNT6, DGKA, HNRNPD, PRRC2C, RPL36, NDUFA13, ATP5ME, PTGR1, CTSS, RPSA, PTPRH, NARS1, LARP4B, ACADS, TTC19, RBM5, MT1G, HNRNPA1, ERBB3, ELOB, RHOG, OAT, CTTN, IL7R, MFSD2A, AFDN, CES2, SULT1A2, HNRNPU, HLA-DRA, GOLT1A, SLC3A1, RHOC

Column: pbio.3002942.s013.xlsx-Fig_S3A-gene
Genes (336): UQCR10, SERPINB1, RPS5, RPL14, HLA-DRB1, RPL34, MYL12A, RPS24, GDA, ADA, COX5A, GNG12, SULT1B1, GSTA1, ARPC1B, CLIC1, FLNB, VDAC1, PRDX2, RPL31, MME, COX4I1, PSME1, OGDH, RPS18, PDIA3, RPL35, PPIA, ALDH3A2, SUCLG1, AKR7A3, HEBP1, YWHAB, ACADVL, SMIM24, CDH17, HSPB1, EEF2, YWHAE, CES2, PGRMC2, RPS28, PDLIM1, PCK1, TMT1A, NDRG1, MISP, TAGLN2, RAB2A, SLC46A1, MVP, RPS7, MEP1A, DYNLL1, RPL11, RHOG, GNA11, LASP1, COX6C, RPS16, RPS19, DPP4, LDHA, FTL, MAOA, PTMA, RPS11, SI, ACTN4, RPS20, COXFA4, HLA-A, HMGCS2, MYH9, RPL23A, AKR1B10, DGAT1, MYH14, ENO1, CYB5A, NDUFA13, PBLD, CTSA, AKR1C3, NDUFB4, HLA-C, RPL5, PKM, HSP90AA1, IDH3G, SOD1, OCIAD2, TST, RPS2, RPL9, KHK, HNRNPK, RPL35A, EPHX2, RPS14, NDUFS2, RPS3A, ANXA11, TPM1, NDUFA6, GSTK1, ACO2, UQCRH, EFHD2, MTTP, TXNDC17, EPS8L2, HADHA, DHRS11, CBR1, UQCRQ, RPS10, RTN4, PRDX1, RPL13, HADHB, ALDH1A1, FBP1, LPCAT3, RPS26, MYO1D, SDHA, PEPD, ATP1B1, ALPI, RPL7A, RAB5C, EEF1D, CNDP2, HLA-DRA, NHERF1, RPL18A, SLC25A3, OAT, CTNNA1, MGST2, ATP1A1, CPT1A, ALDOB, UQCRC1, LGALS3, RPL7, PSMB1, ETFB, PLIN3, MYO15B, UGT2B7, APOA4, ACADS, ACTG1, SLC25A1, SULT2A1, SULT1A1, ANXA4, CTSB, PLS1, ARF1, CLCA1, PLEC, S100A14, RPS4X, PON2, WDR1, NDUFV1, PRDX5, CISD1, RHOA, LMAN1, MPST, UGT2A3, HTATIP2, PSME2, DHRS7, FIS1, ANXA2, ACE2, NDUFB9, HLA-B, CAPZB, TXN, PRKCSH, SURF4, NDUFB7, FTH1, RPL8, CMPK1, S100A6, PPIB, DBI, SFN, SERPINA1, S100A10, RPLP0, AKR1A1, YWHAZ, NDUFS7, PFKL, NDUFS6, POR, GAPDH, FAU, SCP2, MPP1, RPL27, RPL29, CALR, RPL36, MAPK3, MDH2, TPT1, UGT2B17, IDH1, RPS13, ACAA2, AHCYL1, SEC61B, RPS25, AFG3L2, RPS3, STK24, SRI, RPS12, NDUFB10, EZR, TFG, RPL24, CTSD, RAC1, GNAS, ANPEP, GSTO1, ATP1B3, PABPC1, UQCRB, SERPINB6, RPL23, IQGAP2, RPL21, HSD17B2, REEP6, MUC13, CDC42, ACSL5, AGR3, CANX, RPS9, RPL26, RPL38, COX5B, LGALS4, RPS21, RPL10A, RPL18, RPL32, RPL6, SLC25A5, SLC6A19, CALM1, GNB1, HPGD, CAP1, RPS17, MGST3, CYP27A1, TUBA1C, FABP1, CAPNS1, GSR, CFL1, EEF1B2, CYP3A4, APOA1, JUP, EPCAM, ACAA1, VIL1, ECHS1, TPI1, COX7A2, HSD17B11, CYP4F2, HSPA8, HNRNPA2B1, RPL30, RPLP2, RPL27A, COX6B1, ASS1, RPS15A, GSTP1, GPA33, ACTB, P4HB, RBP2, ARPC2, B2M, RPS8, HMGA1, EEF1A1, RPS27A, RPL3, NDUFA2, PEBP1, YBX1, ADH4, RPS6, AADAC, CRYL1, S100A16, CPS1, TKT, SLC5A1, ACOX1, ANXA13, HSP90B1, ARHGDIA, CDH1, SLIRP, MYO1A, GDI2, HNRNPD, EPS8L3, RPL12, RPL15, RPL19, PCK2, RPL13A, CHP2, MYL6, RAB8A, TSPAN8

Column: pbio.3002942.s013.xlsx-Fig_S3B-gene; pbio.3002942.s013.xlsx-Fig_3A-gene
Genes (1564): RALB, DDAH1, MTDH, HNRNPA3, GSDMA, AP1B1, COX6C, RALY, NDRG1, TMEM33, DSG1, HNRNPL, TXN, SOD2, TOMM70, RPS17, SLC25A18, GZMA, SHMT1, RNH1, PKP3, JUP, H1-0, PTMA, ATP5PF, DDOST, NDUFS6, HDHD3, DPEP1, PKM, PRRC1, NDUFA9, TM9SF2, GSTA1, CRISP3, LRRC59, PAEP, LIMA1, HDHD5, HSPD1, GAPDH, MTHFD1, HSD11B2, SLIRP, CTSD, KTN1, SFXN1, COPA, MRPL38, LGALSL, S100A11, YWHAZ, ATP5MG, PACSIN2, CPS1, GNB1, PURA, MRPS7, ARF1, VDAC2, MRPL37, EIF2S2, CYP27A1, LACTB, CACYBP, LTF, VAPB, PSMD3, NDUFB3, RAB6A, SFN, LYN, PCK1, MPC2, CTSF, CYP3A4, RPS7, DYNC1LI2, SCFD1, TM9SF3, PDIA3, CLYBL, ANP32A, MME, GPX4, NAPRT, PDE3B, PTGR1, COX5B, GBP1, PBXIP1, CARMIL1, RPS3A, CLUH, VDAC1, EPS8, S100A10, ENDOD1, PPL, CKMT1A, GANAB, AGL, CYCS, ADH5, LGALS3, MCU, HADHA, CPA4, FCGBP, RRBP1, PSMC1, SI, CES2, ERO1A, FAM162A, SERPINB6, PSMD4, MYL1, RPS6KA1, HADHB, ECH1, ARPC3, ITLN1, HSPA13, SCIN, PEBP1, EZR, VPS26A, RPS19, ACOX2, ATP5PD, PBDC1, HSPE1, COPE, OLA1, C1orf116, PHB2, NACA, BAX, ARF6, TUBA4A, CMBL, CYFIP1, MPST, HLA-DRA, FABP1, AP2A1, GNPDA1, SEC61B, DNAJB9, SERPINA5, EPB41L3, ABCB1, APMAP, TXNL1, GPA33, HMGCL, DCTN2, ANK3, DHCR7, ATAD3A, FOLH1, SULT1B1, ARG1, MRPL1, AKR7A2, CTSC, LARS1, EHD1, SEC24A, LUZP1, PSMA1, SLC2A2, TJP3, PDHA1, CLTA, SFXN3, RPS14, RAB18, HSP90B1, MRPL15, UQCRQ, LCT, MRPS17, IARS1, ALDH5A1, GDI2, UGT1A10, ZMPSTE24, SAMM50, CASP7, GMDS, TJP2, ANXA11, EVPL, FTH1, CNN3, CAMK2D, SERPINB5, XRCC5, PRKCSH, AKAP4, SSBP1, SLC25A11, EIF6, OSBP, ETHE1, UQCRC2, LXN, HSD17B11, CTNND1, SRP68, PDLIM2, MUC16, AK2, IDH3A, HNMT, ZC3HAV1, CAPNS2, DGAT1, GPHN, SEC23A, ECI2, NT5C3A, GLUL, EHBP1L1, ASPRV1, CMPK1, YWHAB, ADD3, FKBP3, SULT2A1, PPP1CC, CUX2, OCIAD1, CTSV, PTPRH, RPSA, TMPO, ANXA5, HNRNPC, CPZ, RPL18A, NPEPPS, TPM1, RPS10, CA2, ARL1, NDUFA6, NEU1, PAICS, CES1, EEF1A1, RPL27A, CCT5, PLGRKT, ACSL5, SLC25A10, YWHAH, HRAS, ILF2, SLPI, ACO2, SMIM24, TOMM20, CISD2, SYNE2, HLA-DRB1, VIM, SULT1A3, AGPAT2, ACAA2, SCCPDH, UQCRC1, PGD, ABCC2, SULT1A1, MRPS23, SORD, SEMG2, NDUFA10, TAP2, SH3BGRL2, HDLBP, GPX1, MUC13, PSMC2, LCN1, PEPD, ASAH1, DHRS11, ARCN1, STX7, SAR1B, QNG1, SSR1, NDUFB9, PLIN3, HSPA9, CD2AP, IDH2, EIF3K, NLRP6, GSTO1, SEC24C, ALDH3A2, TOM1, GGCT, GSDMB, FN1, NDUFB10, LMO7, TPM3, TWF1, APPL2, PSMB8, TYMP, HARS1, SERBP1, GDA, TGM4, TPM4, FKBP2, ANO10, RTN1, FMO5, RNASET2, RPL23, VWA5A, CALR, DIAPH1, ANXA6, MRPL13, PSMC6, SGPL1, LASP1, TAGLN2, DPP4, TIMM50, H2BC1, AKR7A3, EPS8L2, ACTB, PPP1CB, COPB2, TRIM14, RPL18, MTCH2, TMED4, HLA-A, PSMB5, LMNTD1, JCHAIN, ABAT, MAPRE1, CCT7, MRPL49, H3-3A, SPTBN1, UGGT1, MDH2, MPO, MYO18A, MAVS, C6orf132, HSD17B2, ATP1B3, NME2, SNX12, HP, LMAN2, FGB, GFM1, ABHD6, HSP90AA1, HSD17B10, PLPBP, FKBP8, PDCD6, PSMD6, PSMB10, COMTD1, SLC4A1, HSPA2, OTUB1, TKFC, RPL4, COX5A, ATP1A1, MYO7B, FKBP4, ALDH7A1, PLOD3, SERPINB13, ARHGAP1, CS, RAB2A, PLEC, LIN7A, RB1CC1, CIAPIN1, PA2G4, SLC25A3, PRDX3, RNASE4, SNX1, CCT4, LRRFIP1, PDCD6IP, PLCB3, SELENOS, UFL1, MUC3A, CIB1, PSMD1, GCN1, CHP2, PRKAG1, RPS9, CALML5, RPS25, RPL23A, ACOT1, UQCRB, DECR1, SLC37A4, RPL29, CYP1A1, ADGRG7, BCAS1, KPNB1, CASP6, DSC1, PNP, PATE2, TMPRSS15, SLC3A2, REG3A, FAHD2A, HNRNPD, VCL, NDUFS3, GHITM, CYP3A5, RPL17, OXSR1, SDF2L1, ABCG2, ACADS, POR, ACADM, MRPL39, ASS1, TFAM, RBMX, GSTP1, PLS3, STT3A, UBE2N, RTN4, H2AZ2, MGAM, ECHS1, MBOAT7, CD36, NNT, RPL34, PPIA, SLC5A4, CHMP4B, TECR, OTC, PHB1, FBP1, NAPA, H1-4, COA3, RPL35, FGA, BDH1, DERA, MMUT, CYP4F12, EIF5A, VPS35, RPS20, DEFA5, INF2, ACAT1, PGAM5, PSMD9, CALD1, ST13, AGA, USP5, DLD, NDUFV1, ECM1, HNRNPA1, ARPC5L, C1QBP, GSTM3, RAN, CDC50A, FAR1, RPLP0, XPNPEP1, RNASE7, SULT1A2, CYB5A, S100A16, RRAS, SET, ADA, ENPP7, PSMD13, ECHDC1, MYO1C, COX4I1, RAP1A, DLAT, PXMP2, RAB35, RAB1B, DPP3, PCMT1, VPS36, CYP2S1, LMAN1, RPS2, COX20, PSMA7, CAPN2, POF1B, NAMPT, PTPN6, PKP1, SPRR2A, SH3BP1, CTSS, EIF3L, RPL8, DCTN1, GRPEL1, FAU, BLVRB, TMOD3, EBP, OGDH, S100A6, AP2B1, MSMB, ALDH6A1, SRI, ATP5F1B, RIDA, DPM1, OAT, PSMB1, ACTA1, HNRNPK, ACTR3, CRISP1, PDLIM1, DYNLL1, B2M, MAPK1, ACADSB, PSAP, DSG2, IQGAP1, PRXL2A, RPS11, IL1RAPL2, SH3BGRL, SLC25A20, PGLS, EHHADH, ACBD5, EFHD2, HNRNPU, STAU1, UBE2D2, SYNGR2, AZGP1, GLA, HNRNPM, A2ML1, FARSA, COX7A2, RPL11, CALM1, BZW1, CDHR5, PSMB6, TRIM23, S100A14, ARPC1A, UBA7, ANXA1, TUBB2A, ATP5ME, FABP2, LSR, HIP1R, TLN1, TUBB8, MCCC2, PGM1, CD74, GPT, HMGN2, CLTC, SEC14L2, LIPA, PCBP1, CCDC25, EPS8L3, AKR1B10, SERPINB12, HSPA4, PRDX5, CST6, MACROH2A1, IARS2, HSPA5, DNAJA2, ALAD, KHK, RPL32, EIF3B, SLC27A4, PCCA, TGFBI, TPD52, DBI, PON2, CPT1A, GMPR2, SCARB1, PPIB, DNAJC11, CRABP2, APOA1, PPP2R2A, RPL31, SRC, CC2D1A, ALDOA, PGRMC1, HEBP1, PCBP2, S100A8, ACOT13, NDUFS2, LGALS7, SPINK2, H4C1, EIF3H, PKP2, COL6A3, ACP1, PKLR, CYP4F2, BOLA2, CBR1, HTATIP2, GNG12, CYBRD1, HNRNPA2B1, P4HB, ALDH2, HAL, ATP1B1, UGT2B17, PSMD7, PPP1R10, SLC6A19, TTN, RARS1, CTNNB1, PSMC3, RPL10, STAT1, XRCC6, SDHB, DARS1, PPP2R1A, RPL14, BDH2, SDR9C7, SH3BGRL3, ENPEP, SCO1, LRRC47, HIBADH, HBB, KPRP, RPS15A, RTCB, EPHX2, KIF13B, ARPC1B, LAD1, ECI1, KALRN, RAB7A, RALA, PGK1, NCLN, GSTT1, ACO1, LAMP2, RAB21, CELA2A, MGST3, HACL1, CNDP2, COTL1, TIMM44, TARS1, DSP, GAS6, RAC1, CEACAM1, MGST1, DNAJB11, COX6B1, SERPINB3, SERPINA12, PPP1CA, RPS6KA3, FAM3B, PLS1, HKDC1, MIA3, EEA1, HADH, PDHX, TFG, AFDN, YBX1, ME2, PPCS, ARL8B, LMNA, FLII, DLST, H2BC12L, CDH17, SEMG1, CAP1, TOR1AIP2, PDIA6, GLUD1, PSMA6, AP1G1, PRKAR2A, SLC2A5, TREX2, RPS27A, NHERF1, SUCLG2, CORO1C, PEX11B, MEP1A, VWA1, CLIC1, UBE2V1, S100A2, ATP5F1D, PIP, SHMT2, SNX6, GLB1, NDUFA12, RPS6, GLRX3, HEXA, FSCN1, DSTN, SLC25A1, RMDN1, RBP2, STX3, PLOD1, ATP5MF, PSMC4, TGM1, EIF3E, PMPCB, UGP2, BAIAP2L1, MUC2, ATP2A2, PTGES2, PSMA3, GGH, TAP1, LGALS4, SEC24D, PRKCD, NDUFS8, PPP1R7, ATP5IF1, GPD1L, ACOT8, TGM3, WDR1, OPLAH, TJP1, WARS1, AIMP1, RTRAF, ACADVL, RPL30, PGAM1, PGRMC2, PTGES3, EPCAM, CTSZ, ISOC1, CAST, ORM1, RPS26, ACAD11, FGG, CPOX, TMX2, EPPK1, TSG101, VIL1, CCDC47, ANXA4, NDUFA11, PRKAR1A, CRACD, SURF4, GPD2, DPYSL2, SYNCRIP, ATP13A1, GSK3A, ARHGDIA, ANXA7, ERLIN2, QSOX1, NDUFS1, TSPAN8, CAPNS1, ACE2, CSRP1, MUCL1, APOD, PSMB4, HSP90AB1, HSD17B12, ARHGDIB, MANBA, DHRS7, COQ9, GRB2, TIMP2, SLC28A2, EIF3C, PPA1, ANPEP, RAB25, ABCD1, ADD1, CROT, EEF1D, MAT2A, NOMO1, CISD1, KLK7, RPL5, GLS, HLA-B, FTL, FASN, MOGS, FDX1, PDZD11, TPT1, S100A9, COL12A1, PARK7, CAND1, CCDC6, COL1A1, ERAP2, FDPS, ATP6V1E1, LCN2, PSMA5, GMPPA, NDUFS7, RACK1, ARF4, FLNB, MYH9, ALDH16A1, COL6A2, RPL3, GAA, GMPPB, DDC, NDUFA13, RAB5C, PSMA2, ENTPD5, GNAS, ARPC2, LDHA, MYH14, SUCLA2, AK3, EPHX1, STIP1, SERPINB1, SLC25A13, LAMB2, AHNAK, NDUFA8, LPL, IST1, SMPD3, PAK2, ITGA3, PSMB2, NDUFB4, PFKP, CHCHD3, LDHB, PDHB, RPL6, CRYL1, CELA3A, ATP5PO, NDUFB6, DNM1, COQ7, CDC42, DNAJA1, VILL, RPL7A, GPD1, CPT2, CYB5R3, VTA1, RPL28, F11R, MRPS22, CORO1B, DIABLO, AKR1D1, CDSN, IMPA2, CRK, SLC25A5, VCP, PARP4, AARS1, TMED7, FLNA, CYP2C9, CHP1, FUCA1, ACP7, NDRG3, SCP2, CLINT1, IVD, PCYT2, ACSF2, PYGB, PTPA, SLC46A1, FIS1, SLC5A1, RPL22, ACTR1A, RPL12, MYL6, LGALS3BP, MAN2A1, NDUFB5, IGFBP2, XDH, HMGA1, PLD3, REEP5, CLU, ATP6V1A, SNX2, CDHR2, PDCD10, RPN2, DNM1L, EIF4H, EML4, IYD, ERP29, ACAD9, HDGF, CERS2, PRDX6, ACOX1, SLC36A1, ARFIP1, RETSAT, RPL9, CLPTM1, PDK4, CALML3, TNC, ANXA8, ACOT11, ARPC5, EIF4A1, RPS13, ALDH1A1, GET3, DAG1, HACL2, TES, TCP1, KLK10, C4A, ARPC4, AHCY, EIF4A2, DHRS1, TAGLN, C3, A2M, ACP3, PYM1, MEP1B, AKR1C3, PNLIP, MLEC, DDRGK1, RAB5B, PSMD2, SUCLG1, PFKFB2, GSR, OCIAD2, MAT2B, VAPA, IMMT, PSMD12, ITPR3, MOGAT2, ARHGAP17, LPP, NDUFA5, PC, ALDH18A1, LAP3, WASF2, EHD4, ACSF3, EIF2S3, RPL13A, YARS1, HBA1, TGM2, BCAP31, ABHD11, TOLLIP, PRPS1, ETF1, DYNC1I2, EIF2S1, RPL24, KLC4, UBE2L3, IL37, CAT, RPL35A, MISP3, IDE, GALK1, ANXA13, HBG1, PBLD, CASK, ZG16B, KGD4, FARSB, TRIM25, PLBD1, KIF5B, NUCB2, CRTAC1, FABP5, PAPSS2, ARHGEF16, GDPD3, CAPZA2, EEF1B2, HPGD, COL6A1, SERPINA1, UGGT2, CDH1, GIPC2, TPP1, PAK1, NDUFA7, ANXA2, TST, PSMC5, PFKL, SCPEP1, ATP5F1C, NEU2, DBT, UGDH, NDUFS4, XPNPEP2, PSME1, KARS1, SBSN, CASP3, PCK2, CTSB, VARS1, CTNNA1, APOO, NSF, NSFL1C, CAPG, ACSL1, AGPAT3, TRAP1, YWHAG, COX7A2L, UCHL3, EEF2, CAPN1, PRDX4, UQCRH, HMOX1, ENO1, PSMA4, CAPZB, RPL36, SND1, STK24, COPZ1, LTA4H, MTTP, COL1A2, RAB11FIP1, LCP1, PSMD11, GMFB, USH1C, TXNDC5, PSMB3, PECR, HACD3, MSN, MYO15B, RPS24, DDX19A, SERPINB8, PATE1, AGR2, TF, CTTN, HSD17B8, AOC1, EDDM3B, DHX9, LMNB1, HECTD3, LRPPRC, CRYZ, DNAJC3, PDIA4, GOT2, TMED10, OS9, SLC15A1, SDHA, DCD, EIF3A, ARL6IP5, IDH3B, RPL38, AADAC, HSPB1, AGR3, GSDMD, TMT1A, MGST2, GSS, NIBAN2, MAOA, CYC1, PDLIM5, HIGD1A, HSD17B4, APOH, IQSEC1, SERPINH1, HSPG2, NDUFA2, CPQ, MMP2, CLIC5, PRODH, CORO1A, RHOG, SRPRB, TMT1B, PIGR, DYNC1H1, FBP2, ATP2B1, CTRB1, OPA1, CTSL, TUFM, CRACR2A, CSTB, BTRC, ATP6V1B2, PCYOX1, ITGB4, MISP, MAP7, SEC13, S100P, COQ5, TXNDC17, NDUFV2, HSDL2, SCARB2, CGN, ACSS1, BLMH, ARHGAP18, NHLRC2, AHCYL1, HMOX2, GFPT1, SERPINB4, CFL1, DDX39A, CLDN3, YWHAQ, LYZ, NARS1, ACTN1, VPS4B, AP1S1, RPL19, SACM1L, TMED9, DISP1, SEC61A1, DDX3X, SFPQ, UGT1A1, DDI2, NQO1, WFDC2, RAB8A, NPM1, UGT2B7, UBA1, NPC2, KRT6B, COPG1, PRDX2, DSC3, DEFA6, ALPI, EIF3G, AHCYL2, ACP2, RPLP2, ERGIC1, PSME2, SLC25A24, PDAP1, MYO1D, PLA1A, LIPG, EEF1G, CST3, MRPS16, ST14, UGT2A3, AFG3L2, MAOB, MUC6, CORO2A, PABPC1, RPL27, SOD1, PPP2CA, ABHD12, SH3GL1, UMPS, HSPA8, ZG16, PRDX1, IL36G, SDF4, RPL15, CSTA, SQOR, ATP5PB, PCCB, ATP5MK, ALDOB, STXBP2, MICALL2, STOML2, RNPEP, H1-2, SEC22B, GALM, AIMP2, IDH3G, TIMP1, CLCA1, HIBCH, RPN1, ZZEF1, ETFA, MAP4, ITGB1, CPE, COXFA4, HMGB1, DBNL, SYNJ2BP, SPTAN1, GRHPR, CLTB, SBDS, RAB10, PDXDC1, CASP1, NUCLEOLIN, ACLY, ALDOC, SUMF2, FAM3C, RPS12, MYO6, DDX17, NIPSNAP1, RBM47, ALOX12B, APOB, GNA13, SLC25A15, GATM, TMX1, ABHD14B, VASP, RAB1A, CAB39, RPS3, CNPY2, SNX3, HEXB, CCT3, GPX2, ACSS2, FH, RAD23B, AKR1A1, CLPP, VDAC3, EMD, RPL10A, S100A7, AK1, MT-CO2, RER1, SNX9, MVP, GOT1, CANX, SLC25A4, HGD, H1-5, RPS5, SSR4, CCT6A, EIF4B, HSPA1A, RHOA, SLC67A1, LAMP1, ATP5F1E, MGAM2, ITGA6, ARF5, SHPK, CCT2, ADH1A, ADH4, VNN1, COASY, UQCRFS1, NCCRP1, DAP3, APRT, HLA-C, COPB1, ABCD3, ME1, GLO1, CRAT, IQGAP2, DSC2, ERAP1, MATN2, PTBP1, PDCD4, NAP1L4, ANKS4B, CASP14, CAMSAP3, CIAO1, TALDO1, SEC31A, USO1, RAB11A, ASAH2, REEP6, LPCAT3, GALE, LONP1, TUBA1C, EPRS1, MRPS31, MT-ND4, PYCARD, CKAP4, GK, EIF3D, LACRT, MYL12A, PGC, ACTR2, DHRS4, RPS21, GAK, NT5E, ESPN, SLC3A1, MDH1, SRSF7, ADH6, KLK3, FAM120A, GM2A, DDX1, CPNE3, RAB14, ATIC, GBA1, SEC63, RPS4X, CTSH, APOA4, CAPZA1, ETFDH, GGT1, TKT, ACTN4, HEPH, SELENBP1, NSDHL, NUCB1, TTC38, SUGT1, PPA2, YWHAE, SERPINA3, TXNRD1, ACY1, RPL21, CDC37, RAP1B, ACE, CTSA, CCT8, REG4, RPS28, RAB5A, DNPEP, PSAPL1, PDZK1, TREH, HPX, APOL2, UQCR10, MRPL12, SNAP23, SLC13A2, RPS18, MPP1, GPX3, CD47, PRKACA, NDUFB7, TMED2, TUBB4A, TPI1, RPL13, MYO5B, ACAA1, SIL1, MAP2K2, AGMAT, PPID, ACTG1, ATP5F1A, ERP44, PLEKHA7, GNA11, RMDN3, PICALM, APEH, RPS16, HMGCS2, ASL, TPD52L2, RPL7, BPHL, P4HA3, RPL26, RPS8, GLOD4, CST4, LETM1, MYO1A, PAFAH1B1, FAM114A1, MAPK3, ALDH9A1, GNB2, PSMB9, STT3B, SEC11A, ETFB, HYOU1, IDH1, CYB5B, GSTK1, AIFM1
